Gene lists read by software from the paper's tables and supplementary files (Rummagene). Names were converted to human gene symbols, whatever the organism studied; row order is not kept.

Genes (13): ASIC4, MCOLN3, PKD2, SCNN1D, TRPA1, TRPC1, TRPC3, TRPC7, TRPM3, TRPM6, TRPM8, TRPV5, TRPV6
Column: 41440_2025_Article_2217.nxml-Table_2-Gene_ID

Paper: PMC12229889
